Paper: PMC11803400 (part 1 of 2)
Gene lists read by software from the paper's tables and supplementary files (Rummagene). Names were converted to human gene symbols, whatever the organism studied; row order is not kept.

Column: cd-24-0187_supplementary_table_s1_suppst1.xlsx-Table_S1B-Table_S1B_Genes_in_the_pathways_enriched_in_CuHi_cells_identified_by_GSEA
Genes (20): AKR1B10, MGST2, AIFM2, GSTM3, GSS, AKR1C1, PPARG, GSR, HMOX1, FTH1, G6PD, ALDH1A1, AKR1C3, SOD3, NQO1, GCLC, GCLM, SLC48A1, GSTM2, TXN

Column: cd-24-0187_supplementary_table_s1_suppst1.xlsx-Table_S1B-Unnamed_1
Genes (52): UQCRFS1, NDUFA2, COX4I1, NDUFA7, NDUFS5, NDUFC2, COXFA4, UQCRH, PPA2, NDUFS3, ATP5MF, COX7C, COX17, NDUFA9, NDUFB3, NDUFA6, NDUFA12, ATP5ME, ATP5PD, ATP5F1E, CYCS, ATP5MC2, NDUFS6, UQCR10, UQCR11, UQCRQ, COX6B1, COX15, ATP5PO, ATP5MG, NDUFB11, COX6C, COX5B, NDUFB8, NDUFB10, NDUFB2, NDUFA3, ATP5MC3, NDUFA8, NDUFAB1, ATP5MC1, NDUFB9, NDUFB7, NDUFA11, NDUFS4, NDUFB4, NDUFB1, NDUFV3, ATP5PF, NDUFS7, COX7A2, NDUFB6

Column: cd-24-0187_supplementary_table_s1_suppst1.xlsx-Table_S1B-Unnamed_2
Genes (21): GGT7, GSS, G6PD, MGST1, GSTO1, GPX4, MGST2, GCLM, ANPEP, GGCT, OPLAH, CHAC2, IDH1, GSR, GCLC, GSTO2, ODC1, GSTM2, PGD, GSTM3, MGST3

Column: cd-24-0187_supplementary_table_s5_suppst5.xlsx-Table_S5A-Table_S5A_Differentially_expressed_genes_that_are_associated_with_each_ccRCC_subpopulations
Genes (70): BRD2, CXCL2, LMNA, ELF3, SOCS3, HSP90AA1, HSPA1B, MCL1, FOS, NFE2L2, HBEGF, PIM3, ZBTB20, DNAJB4, DNAJA1, KRT18, TOB1, EPCAM, PPP1R15A, KDM6B, MIDN, SOX9, TNFRSF12A, IRF1, FOSB, AOC1, RETREG1, KLF10, MT-CO1, IER2, MAP1LC3B, CLDN7, MAL2, CCNL1, ANKRD37, DDX5, EGR1, KLF6, SERTAD1, RND3, SDC4, MAFF, JUN, HERPUD1, HSPH1, DUSP5, TUBB4B, HES1, DNAJB1, CCN1, IGFBP6, ITM2B, BAG3, CSRNP1, HSPA1A, JUNB, CLU, ATF3, BTG2, CLDN3, MYC, MT-CO3, KLF4, CLDN4, GADD45B, RTN4, AMD1, HSPA5, PLK2, IER3

Column: cd-24-0187_supplementary_table_s5_suppst5.xlsx-Table_S5A-Unnamed_1
Genes (90): HLA-DPB1, HLA-DPA1, PPIC, HLA-F, ITM2B, HLA-DMA, CDH6, PSME2, C5orf15, TMBIM6, CLU, PLAAT4, IFIT3, HLA-B, STAT1, TMED9, GAL3ST1, B2M, BSG, IGFBP7, NAPSA, IGFBP3, HLA-DQA1, KRT18, TYMP, CD59, HLA-A, SERPING1, ATP1B1, NAT8, SPINT2, CD151, ANXA2, HLA-DRB1, IFI27, S100A11, CD74, CAPG, PSMB9, MGST3, PDIA3, MT-ND5, TMEM176B, GBP4, PGRMC1, EDN1, TAP1, HLA-C, CST3, LAP3, AOC1, SLC3A1, LAPTM4A, C19orf33, RBP5, SYNGR2, CD63, CNDP2, KRT19, RHEX, ALDH1A1, PIGR, SERPINF2, CCDC146, TIMP1, PSAP, CD9, PTN, TCN2, PSMB8, TSC22D1, LGALS4, LGALS3BP, TAPBP, HLA-DQB1, NUCB1, APLP2, CLDN7, HLA-DMB, TSPAN1, IGFBP6, IFITM3, TNFSF10, HLA-E, UGT2A3, HLA-DRA, RCN1, BCAP31, CTSC, FHL1

Column: cd-24-0187_supplementary_table_s5_suppst5.xlsx-Table_S5A-Unnamed_2
Genes (89): RPL23, RPL22, COMMD6, RPLP2, RPS19, RPS13, SELENOM, RPS2, N4BP2L2, RPS9, RPS16, RPL9, RPL30, RPL37, RPL26, RPS3, EIF4A2, FAU, RPS29, RPL35, TOMM7, SMIM26, RPL19, RPL18, RPL36, RPL31, PHPT1, RPL7, METTL26, SEM1, RPL37A, RPL10A, RPL15, RPS7, RPL14, RPS4Y1, RPL38, RPL12, RPL27, RPL24, RPL23A, RPS27, PFDN5, RPL29, RPS24, RPL21, RPL39, UBA52, RPS6, RPS3A, RPL27A, VAMP2, RPS5, RPS21, RPS14, PLP2, RPS15, RPS8, RPS20, RPS27A, CIRBP, TAF1D, SYF2, RPL32, RPL36AL, RPL10, RPL8, NOP53, RPL34, RPL13A, UQCRB, RPS18, NPM1, EIF3E, RPS23, RPL13, RPS17, RPL36A, RPS28, RPL35A, RPS25, SLC25A6, RSL24D1, RPL6, RPS11, RPL41, RPL11, RPL18A, RPS15A

Column: cd-24-0187_supplementary_table_s5_suppst5.xlsx-Table_S5A-Unnamed_3
Genes (82): CAV1, C1S, PLOD2, CTHRC1, AEBP1, VIM, FKBP10, TFPI2, TUBA1A, TGFBI, SPON2, SERPINE1, EMP3, EFEMP2, TMEM45A, CA9, BACE2, LOX, SLC2A1, VCAN, CMTM3, CEBPB, RARRES2, C11orf96, TAGLN2, MT1M, YBX3, EFEMP1, IGFBP3, ITGB1, RCN1, BIRC3, C1R, MXRA8, IRS2, MT1E, RRAD, CTSZ, FSTL3, PHLDA1, ANXA2, ANGPTL4, LGALS1, NNMT, SLC16A3, FLNA, NFKBIA, NPTX2, STC1, SOD2, CA12, LGALS3BP, MT2A, VCAM1, TMSB10, SERTAD1, MT1X, SMIM3, FSCN1, MT3, TGM2, IGFBP7, HTRA1, ABCC3, ITGA3, MDK, AXL, MMP7, TPM1, C5orf46, ZFP36L1, TIMP1, CP, COL6A2, SERPING1, IER3, C3, CFH, LOXL2, SLC39A14, BGN, PMP22

Column: cd-24-0187_supplementary_table_s5_suppst5.xlsx-Table_S5A-Unnamed_4
Genes (75): LRP2, PGRMC1, CXCL14, SLC5A10, AOC1, ACMSD, TNFAIP6, RETREG1, CNDP2, GLYAT, AIG1, DDC, AZGP1, TMEM176B, SLC5A12, ACAA2, MT-CO1, SLC22A11, APOM, SLC3A1, NAT8, MSRB1, CFI, ACAT1, ACSM2A, GLYATL1, CLTRN, LACTB2, PCK1, SMIM24, LGALS2, MSRA, TMBIM6, AKR7A3, CDHR5, FMO1, AMN, RIDA, CRYL1, MLEC, PXMP2, PEBP1, CMBL, PRAP1, CYB5A, CUBN, ACE2, ATP5MC3, BKGD, CES2, KHK, DNPH1, PCSK1N, CLDN10, MIOX, ENPEP, SLC17A3, SLC22A2, PEPD, TSPAN1, SLC16A9, GALNT11, GAMT, GAL3ST1, SLC67A1, AGXT2, ACSM2B, AGT, BBOX1, AQP1, GSTA1, PDZK1, DAB2, SERPINA6, SLC6A13

Column: cd-24-0187_supplementary_table_s5_suppst5.xlsx-Table_S5A-Unnamed_5
Genes (84): RPS12, RPL11, BTF3, EEF1A1, SMIM3, RPLP0, RPS19, RSL24D1, RPS7, RPS25, RPL5, RPL13, FAU, RPS3, RPS21, RPL8, CEBPD, EIF1, RPS27, CIRBP, RPS13, RPS6, RPS15A, MT3, RPL34, RPL10, BGN, RPL7A, TGFBI, RPL18, RPL19, DEPP1, RPL38, RPL35A, RPS23, RPL32, TSC22D3, MT1M, CCNI, RPS3A, RPL22, RPL10A, VIM, RPS18, CEBPB, TMSB10, RPS14, RPS4X, RPL23A, RPS27A, RPL14, NOL3, RPS2, RPL12, RPL24, RPL18A, PNRC1, RPL30, RPL9, RPS24, DUSP1, EIF4A2, RPL36, EGR1, MT1A, RPS28, EIF3E, RPL26, MT1F, NPM1, RPL37, RPL35, MT1X, MT1E, JUNB, RPL39, FOS, MT2A, RPS8, PLP2, RPL6, RPL37A, RPS5, LGALS1

Column: cd-24-0187_supplementary_table_s5_suppst5.xlsx-Table_S5A-Unnamed_6
Genes (38): NACA, LDHA, RACK1, RPL29, AKR1B1, RPS4X, ATP5MF, FXYD2, SLC25A5, NDUFC1, ATP5F1C, LDHB, ATP5PB, UQCR11, MIF, TPI1, PPDPF, EEF1A1, FTH1, COX6B1, PCBP2, UQCRQ, RPS3A, ALDOA, ATP5MC2, FTL, PFN1, ATP5PF, ATP6V1F, ROMO1, UQCR10, SNRPD2, GSTA1, ATP5PD, NDUFB2, HINT1, PPIA, GAPDH

Column: cd-24-0187_supplementary_table_s5_suppst5.xlsx-Table_S5A-Unnamed_7
Genes (90): SELENOK, NOP53, RPS27, CDKN1A, KLF10, MIDN, MAP1LC3B, RBM39, RPL41, RPL21, HSP90AB1, HSPH1, DNAJB1, HNRNPA0, EGR1, CSRNP1, H3-3B, KLF6, CEBPB, XBP1, PFKFB3, HSPA1A, ARID5A, PPP1R15A, ARID5B, MT-ND2, CCNL1, ATF3, HSPD1, DDX3X, KDM6B, PLK3, CHD1, PHLDA1, SOCS3, CYCS, CCL2, EIF1, GADD45B, IER2, LMNA, BTG2, VMP1, CCN1, NFE2L2, MCL1, RPS20, RPL27A, IER3, MYADM, MT-ND1, IRF1, EIF5, DDX5, YBX3, BTG1, MLF1, RPL13A, HSPA1B, WEE1, HSP90AA1, PIM1, PNRC1, MAFF, SERTAD1, MYC, BAG3, CHORDC1, ETS1, NAMPT, TRIB1, SRSF5, TNFRSF12A, JUNB, GEM, DNAJB6, DNAJB4, CEBPD, RPL23, FOSB, RACK1, JUND, NFIL3, DUSP5, EIF4A1, DNAJA1, CXCL2, AKIRIN1, KLF5, NFKBIA

Column: cd-24-0187_supplementary_table_s5_suppst5.xlsx-Table_S5A-Unnamed_8
Genes (64): TNFRSF10D, SNX29, MIDN, DDX5, INTS3, MCL1, DDX17, SULT1C2, FUS, SPAG9, CCNL1, OGA, CREBZF, MAST4, DNAH11, AFF4, KLF6, SMG1, PLEKHA1, VMP1, SFPQ, CFLAR, CHD1, VEGFA, RBM39, OGT, ACSM2A, SRRM2, SF1, NFAT5, LUC7L3, MYO9A, DOC2A, MTR, CSNK1A1, WSB1, RORA, PDE7A, PKHD1, AKAP9, STAT3, RNPC3, ANKRD36, MON2, NUFIP2, NPIPB5, SYNE1, IL6R, DYNC2I1, HNRNPH1, SLC16A12, TNS1, FOSB, LRRK2, GOLGA8B, PNISR, SYNE2, ZNF292, N4BP2L2, KDM6B, LENG8, ARGLU1, PLAGL1, ALPK2

Column: cd-24-0187_supplementary_table_s5_suppst5.xlsx-Table_S5A-Unnamed_9
Genes (24): PTPRC, SRGN, CXCR4, SH3BGRL3, ATP5F1B, CD52, ARHGDIB, CD3E, CORO1A, S100A4, NKG7, FXYD2, ATP5IF1, ATP5PB, MT-ATP8, CCL5, NDUFAF8, ZFP36L2, RACK1, PCBP2, ATP5PF, ELOB, ALDOA, MIF

Column: cd-24-0187_supplementary_table_s5_suppst5.xlsx-Table_S5A-Unnamed_10
Genes (78): CENPM, PKMYT1, NUF2, HELLS, UBE2T, RAD51AP1, TCF19, PRC1, DEPDC1, CDCA3, RAN, GTSE1, MCM3, CLSPN, CDKN3, PHF19, PCLAF, MCM7, RNASEH2A, TK1, CEP55, MCM5, RMI2, MCM4, FABP5, TUBA1B, HMGB3, ASF1B, TUBB, ASPM, MAD2L1, CKS2, DTYMK, ANLN, SMC2, CENPN, DHFR, CENPF, TYMS, E2F1, RRM2, DNMT1, GINS2, TACC3, FANCI, BIRC5, H2AZ1, MND1, MCM6, FAM111B, TPX2, STMN1, PCNA, CDK1, TOP2A, UHRF1, UBE2C, CCNB1, HMGN2, NUSAP1, MKI67, CKAP2, ZWINT, CENPW, HMMR, LMNB1, GGH, CDC20, CENPU, CDT1, CENPH, NUDT1, CENPK, CCNB2, PTTG1, CCNA2, FOXM1, PBK

Column: cd-24-0187_supplementary_table_s5_suppst5.xlsx-Table_S5A-Unnamed_11
Genes (71): GPX3, SLC22A8, PCK2, ALDH6A1, BKGD, SLC7A7, BHMT, AKR1A1, GPD1, PRODH2, ECHS1, TXN, ASS1, PEBP1, DPYS, MT1H, DDC, PCK1, SLC22A6, FBP1, ACAA1, SLC13A3, PSAT1, PAH, GATM, SLC22A12, SAT2, GLYAT, SUCLG1, DHRS4, CTXN3, PTH1R, MIOX, LAMTOR5, PDZK1IP1, PEPD, AKR7A3, ATP5PF, GLYATL1, KHK, GK, FABP1, DAO, AGMAT, ACAT1, ACY1, LDHB, ALDH4A1, PRAP1, AGXT2, APOE, PBLD, ALDOB, RAB11FIP3, PIPOX, DPEP1, HAO2, SLC25A5, FAM151A, DCXR, BBOX1, MT1G, PDZK1, SORD, SLC34A1, RIDA, FTL, SMIM24, HPD, ALB, FMO1

Column: cd-24-0187_supplementary_table_s5_suppst5.xlsx-Table_S5A-Unnamed_12
Genes (73): ATP6V0C, GZMA, CD3D, GZMK, RPL28, LCK, CCL4L2, LAG3, CD37, LTB, PTPRCAP, UBD, CORO1A, CD3E, RTL8A, CST7, SIT1, NKG7, SELENOW, MT-ATP8, ELOB, IFNG, GPX1, S100A4, HLA-DQA1, GIMAP7, ATP5MK, PRF1, IL2RG, CD3G, RAC2, CD7, LAPTM5, RGS1, CD247, TRIR, CCL3, CD8B, DUSP4, TMEM35B, HLA-DPA1, EEF1G, CD27, LIMD2, METTL26, IFITM1, SRGN, NME2, HLA-C, DUSP2, CTSW, PTPRC, CCL4, CD69, CCL5, MT-ND4L, ARHGDIB, HLA-DRB5, LSP1, CD74, IL18BP, SH3BGRL3, SELENOH, CD2, ALDOA, BATF, FYB1, HCST, CD52, RACK1, GIMAP4, CD8A, GMFG

Column: cd-24-0187_supplementary_table_s5_suppst5.xlsx-Table_S5A-Unnamed_13
Genes (61): RACK1, ALDOA, SOD2, MT-ATP8, RTL8A, GPX1, RPS10, MT-ND4L, S100A11, TMEM35B, TMEM176B, HLA-A, NKG7, UBD, TNFSF10, HLA-DPA1, SYNGR2, EEF1G, MRPS24, HLA-DRA, RPS28, RPS4X, PPIA, RPS8, RPL28, RPLP1, CD74, PSMB9, MT-CO2, SELENOH, RPL17, ATP5PF, SELENOW, B2M, HLA-DRB1, HLA-DQA1, ATP5MK, RPS21, ATP6V0C, TMEM176A, HLA-C, RARRES2, HLA-B, RPL10, PLAAT4, MIF, SH3BGRL3, NME2, NDUFC1, RPLP0, GC, FXYD2, METTL26, PPDPF, HLA-DRB5, RPS26, MT-ND3, RPL30, MDK, ELOB, UQCR10

Column: cd-24-0187_supplementary_table_s5_suppst5.xlsx-Table_S5A-Unnamed_14
Genes (49): HAVCR2, ARG2, GRINA, MMP24OS, AKR1B1, CRYM, ALPL, ABCB5, UGT1A9, SULT1C4, COPS9, NDUFAF8, MCRIP1, SLC7A7, RTL8C, METTL26, GPNMB, EIF4EBP1, HABP2, METTL27, SELENOP, PLA1A, NGRN, ATF5, ATP5IF1, ELOB, ALDOA, ATP6V0C, VAT1, ATP5F1B, HHIP, FN3K, ELOC, SPARC, EIF4EBP3, TRIR, GABARAP, RACK1, FKBP10, FSTL1, BEX3, TUBB4A, NPL, SMIM3, ATP5MK, ACAD11, TIPARP, FRZB, CAPN3

Column: cd-24-0187_supplementary_table_s5_suppst5.xlsx-Table_S5B-Table_S5B_Gene_signatures_defining_metabolic_pathways_in_single_cell_analysis
Genes (78): NDUFB10, COX15, COX6B2, COX4I1, COX6A1, NDUFB11, NDUFB4, SCO1, NDUFB7, COX8A, NDUFV2, NDUFA3, NDUFA1, COXFA4, NDUFS5, SDHA, COX6A2, COX6C, NDUFS4, UQCRFS1, NDUFAB1, NDUFB6, NDUFS6, SDHC, NDUFS2, UQCRQ, NDUFA9, NDUFA12, SUCLG2, NDUFA5, NDUFB8, GPD2, NDUFB9, UQCRB, NDUFC1, COX5A, COX5B, NDUFA11, COX7C, COX17, NDUFB5, UQCRC1, COX7B, NDUFA8, CYC1, UQCR11, NDUFV3, ECI1, NDUFB2, COX10, NDUFA13, SDHB, NDUFV1, NDUFA6, SUCLG1, NDUFS8, COXFA4L2, COX7A1, NDUFA2, COX4I2, COQ9, UQCR10, NDUFS7, SDHD, ATP5PO, NDUFA10, COX7A2L, UQCRC2, SUCLA2, COX7A2, COX6B1, NDUFC2, NDUFA7, COX11, NDUFS3, NDUFB1, NDUFB3, NDUFS1

Column: cd-24-0187_supplementary_table_s5_suppst5.xlsx-Table_S5B-Unnamed_1
Genes (39): NDUFS6, NDUFB8, NDUFA7, NDUFB3, NDUFB10, NDUFA11, NDUFA1, NDUFA6, NDUFAB1, NDUFS8, NDUFB5, NDUFB9, NDUFB6, NDUFS2, NDUFB4, NDUFB1, NDUFA10, NDUFS1, NDUFA5, NDUFS3, NDUFS7, NDUFA3, NDUFA8, NDUFV2, NDUFC1, NDUFS4, NDUFA2, NDUFS5, NDUFB2, COXFA4, NDUFB7, NDUFV3, NDUFA13, NDUFB11, NDUFC2, NDUFV1, COXFA4L2, NDUFA9, NDUFA12

Column: cd-24-0187_supplementary_table_s5_suppst5.xlsx-Table_S5B-Unnamed_2
Genes (7): SDHA, SDHB, SUCLG1, SDHD, SUCLA2, SUCLG2, SDHC

Column: cd-24-0187_supplementary_table_s5_suppst5.xlsx-Table_S5B-Unnamed_3
Genes (10): UQCR10, UQCRQ, UQCRFS1, ECI1, UQCRB, UQCRC1, GPD2, UQCRC2, COQ9, UQCR11

Column: cd-24-0187_supplementary_table_s5_suppst5.xlsx-Table_S5B-Unnamed_4
Genes (21): COX5A, COX8A, COX11, COX6B1, COX7A1, COX7A2L, COX6B2, COX10, COX5B, SCO1, COX6C, COX6A2, COX17, COX15, COX4I1, COX6A1, CYC1, COX7C, COX7A2, COX4I2, COX7B

Column: cd-24-0187_supplementary_table_s5_suppst5.xlsx-Table_S5B-Unnamed_6
Genes (29): PFKL, ALDOA, ENO2, HK2, PGAM1, GAPDH, PGK1, HK1, LDHB, BPGM, SLC2A4, ENO3, GPD1, PCK2, PGK2, SLC2A2, SLC2A3, HK3, ALDOC, PGAM2, SLC2A1, PCK1, LDHA, TPI1, ALDOB, PKLR, PFKM, ENO1, PFKP

Column: cd-24-0187_supplementary_table_s5_suppst5.xlsx-Table_S5B-Unnamed_7
Genes (36): TFRC, HK2, BNIP3, CITED2, IGFBP1, CDKN1A, PKM, TGFB3, ADM, HMOX1, NOS2, SERPINE1, FLT1, CP, PGK1, SLC2A3, SLC2A1, GAPDH, TPI1, IGFBP2, ENO1, IGF2, HK1, PFKL, TF, AK3, VEGFA, CA9, EDN1, P4HA2, ADRA1B, IGFBP3, ALDOC, LDHA, ALDOA, EPO

Column: cd-24-0187_supplementary_table_s5_suppst5.xlsx-Table_S5B-Unnamed_8
Genes (37): GPX4, GSTM4, ALDH1A1, AIFM2, SOD3, GSTA4, AKR1B10, GSS, PRDX6, MGST3, PPARG, SOD2, AKR1C3, ABCB6, TXN, GSTM2, FTH1, GPX2, SLC40A1, NQO1, MGST2, GSTM1, GSTM5, SLC7A11, GSTA1, GPX1, SOD1, FECH, AKR1C1, GSTA2, HMOX1, SLC48A1, GSTM3, PRDX1, GSTA3, G6PD, GSR

Column: cd-24-0187_supplementary_table_s5_suppst5.xlsx-Table_S5B-Unnamed_9
Genes (32): PRDX1, GSTT1, PRDX3, GSTM4, GSTA1, GSTM1, PRDX5, GSTA4, GPX6, GSTM5, G6PD, GPX8, GSTA2, GPX5, GSTP1, GPX1, GPX7, GSTM2, MGST3, GSTM3, GSR, PRDX6, GPX2, GPX3, GPX4, PRDX4, GSS, PRDX2, GSTA3, TXN, SLC7A11, MGST2

Column: cd-24-0187_supplementary_table_s5_suppst5.xlsx-Table_S5B-Unnamed_10
Genes (12): ATP7A, SLC31A2, CHCHD7, CUTC, SCO2, ATOX1, ATP7B, SOD1, CHCHD4, SLC31A1, CCS, SCO1

Column: cd-24-0187_supplementary_table_s6_suppst6.xlsx-Table_S6-Table_S6_Differentially_expressed_genes_between_S3RL_and_S3DF
Genes (1205): KCTD16, LPIN2, ACSM3, ZNRF3, SIT1, AKNA, NSD2, ADGRG2, CES1, ZNF189, SYNJ2, SLC28A3, RNF169, CCR8, KCNK13, RPS6KC1, HDDC3, GPR155, ROCK1, LSM11, CGNL1, TSPAN1, ABCB4, GPR75, MBNL3, TESK2, DNPH1, BCL7A, SLCO2B1, JMJD1C, ADA2, SLC15A1, GPR183, SHOX2, ADPRH, ARHGAP31, B3GAT3, GDPD2, SP140, ADAMDEC1, LYPD5, ZNF81, RYR1, LGR5, TIMM50, ZNF516, ATG101, AUP1, TIGD3, GLIPR1, SYPL1, RETREG2, SMARCA1, CCR7, BCL7B, SDS, DKK2, AGBL4, SCLT1, PIAS2, POLR1H, PLXNA1, RIPK3, JAKMIP1, CYP51A1, DISC1, THRAP3, UQCC6, RFX7, PODN, FNBP1, FKBPL, SLC35G1, DCAF5, NCF2, NXPH3, ZNF718, HTR2A, DPH6, ABCC1, B3GAT2, UMODL1, HTT, ECI1, ZNF470, HOXD4, ZBTB9, ZCCHC9, CENPC, SIRPG, C6orf136, NELL2, CASP7, MMP25, MISP3, FMOD, RAD23A, TNFSF8, TCEANC, SESN1, UGT3A2, GBP5, CISD3, UQCRC1, GRIA3, REG1B, KIF21B, PDCD1LG2, WNT5B, ACSL5, BCS1L, ERC2, THEMIS, HTRA4, OSBPL11, ZNF608, CHIT1, NEK10, RCSD1, METTL23, DGKH, IFRD2, GCSAM, FGF20, IGSF6, MKI67, RAP1GAP, MBP, CRACDL, EMC6, PTPN7, FILIP1L, TMEM131L, SIRPB2, HAUS3, INVS, PRKCQ, E2F2, CHERP, CDC42EP3, ASB2, CXCR6, MARCHF3, HELLS, MTHFR, SCN11A, FANCA, SFMBT2, TBC1D10C, DOCK11, NR2C2, PTGER4, ZNF438, FPR1, SORCS2, DALRD3, PLA2G7, SLC25A47, RTKN2, SIRT3, CABYR, NREP, BRI3, SLC18A1, RAD54B, CR1, SMYD5, GNG11, CTLA4, TMEM147, HOXA10, SLC35B1, ZKSCAN4, ANKRD34C, ZNF853, HLA-DQA2, WDR55, YLPM1, CD300A, KLHL6, KCNK10, CCDC81, ZNF792, CMTM8, FOXP3, FCGR2C, SLFN5, GAB1, GIMAP2, ARHGAP9, ANKHD1-EIF4EBP3, NGRN, ALPK1, DNAJC30, HOXB4, XYLT1, ACOT2, NUPR2, PLOD3, MSX1, MOXD1, CTSE, FERMT3, VEGFB, EIF2AK1, FAM174A, TM9SF1, SPRYD7, MCM10, MAP9, ZDHHC22, GMIP, ARL4D, NCMAP, FIRRM, GLUL, CCN4, DRC11, HSD17B8, PYY, SLF2, PBRM1, GOLT1A, ANOS1, CHST3, GRK3, GABRP, CD247, KLRG1, TRDMT1, KLHL38, MT1M, RTL3, HLA-DQB2, YPEL2, RC3H2, CBX4, DRP2, IL10, COPRS, DAPP1, HERC3, POLR2I, GPRIN2, STK10, VTI1A, CASD1, ALOX15B, ENOPH1, SLC25A10, PYGO2, CNPPD1, PTPRC, PPP1R16B, PARD3B, TANC2, IL16, TCHH, GDF7, CYP2W1, RBM42, ZNF25, KLRK1, ENTPD1, STK17B, LPXN, SASH3, ZNF484, NR2F6, ZFX, FETUB, MCUR1, ITGB2, CADM3, SOX12, MEPE, CRYBB3, TRMT44, SLAMF8, CD52, SPATA13, BAZ2B, IL10RA, CYBB, LMO1, IMP3, CHAC1, SLC2A12, CD4, BANP, LAPTM5, PPP1R14B, KCNH7, ADAM28, HSPD1, IKZF1, AGO4, TBL2, TIPARP, XKRX, MS4A4A, MYO1E, GZMK, RGS12, SMARCAD1, PYCR3, CDH18, CHURC1, PNCK, PPFIA3, GLB1L3, ARAP2, APBA1, THOC2, FERRY3, RUVBL2, ZDHHC6, IQSEC3, RLN1, FCRL3, MRPS10, CCL22, RBFOX1, GNB5, HABP2, ATP5MC1, PTPRO, MAPKAPK3, TLR10, SNF8, IKZF3, LRP11, TRIM27, G6PC3, CELF2, PCDHGA12, FAM78A, HLA-DRA, ADORA3, DCSTAMP, GALNT6, TTC24, LILRB4, HSPA12A, TMPRSS3, RAB30, ADCY1, GSK3A, DLK1, VRK1, TLR5, PLK4, PLA2G2D, C5orf46, SNX20, HLA-DOA, HR, ZBTB40, PIAS1, SMARCD1, TICAM2, FES, MSR1, KCNJ5, ABHD1, STXBP5, ETV6, RNF182, TNFRSF9, CCL17, CPS1, CYB5R1, SLC9B1, SLC15A3, TSPYL5, MACF1, FIP1L1, GPR37L1, TREX2, CRTAM, NCOA3, HCK, ZFYVE26, ANKH, AQP11, SLC17A8, GPR137C, PIP4K2A, OSTN, CARD16, PHACTR2, P2RY10, SEMA4D, PTPRN2, NUCB1, IFRD1, PRMT8, RIC3, ADAM19, TUSC2, ABHD18, FLOT1, GAB3, CD163, PIGH, CD274, RNASE3, C16orf54, ITK, ST6GAL2, CD40LG, RAD9B, PRKACG, C1orf56, FNDC7, FAM124B, NECTIN3, HSPA6, IL2RB, MICAL2, HPGDS, LILRA4, GBGT1, C1orf53, ADAP2, SIDT1, CARMIL1, BIN2, MPLKIP, EPB41L3, LSP1, TPSG1, LAX1, OTP, COPS6, TRAFD1, CAMK1D, PGAP2, SMIM45, PLEKHO2, CD5, CCDC149, SMAD9, TLR6, MYH10, MOSPD2, OPHN1, VWA7, ICOS, TRAT1, ADARB2, IPCEF1, RASGEF1B, PTPN22, SELL, SLAMF6, EMILIN2, POP5, GLIPR2, TXNL4A, RAB6D, ARHGAP30, HECA, GNG8, E2F6, POP7, SDR42E1, NFS1, ZNF626, ZMYM4, DSE, SAMD9L, GNAO1, CD84, CSF2RB, PSTPIP1, DENND4A, MAP7D3, PHYH, ARMCX2, RABGAP1, SYVN1, TRIM34, CXCL9, DNAH2, RAVER1, MPEG1, CYP2U1, SLC8A1, CHPT1, FHL1, AFP, KRT82, PLEKHG1, MBOAT7, RAP1GDS1, CST7, SPMAP2, ADAM29, RIBC2, IL2RG, CPAP, IL9R, MRPS5, SPSB1, APOBEC3D, POLDIP2, FGF19, LRRC25, VASH1, TAGAP, MS4A6A, CLEC7A, C7orf33, MPV17L, PTGDR, ERCC6, KLRC4, RFT1, SPN, CERS4, HSPBP1, FGR, PI4K2A, ARL2BP, SLC44A4, HK3, TGFBI, TNFRSF1B, PCSK9, DHFR2, MYO1G, EFCAB7, PDE7A, MS4A1, IRAK3, KRT10, GFI1, POLQ, MNDA, TMEM41B, ZNF326, EPB41, GRK6, BLK, ZNF519, GBP4, C1orf74, SLC1A5, SPCS2, MARCHF1, IL37, ITGA8, PARP15, MYT1, CD6, PDE6B, ABI1, PGD, ABHD16A, NELFE, PTAFR, HAUS7, DCP2, TMEM171, SLC35A5, NAIP, KCNIP4, GPR108, CCDC6, CD226, PAPSS1, RABGAP1L, REL, SORT1, PIK3R6, ARHGAP20, NCF1, CBLB, NLRC3, TVP23C, ATG9A, F5, ASAH2, TET1, CD37, LPAR1, MRPL14, ALG3, CNR2, SACK1C, PDCD5, IL12RB1, FAM177A1, TAOK3, SLC29A4, ITGAM, PEAK1, TCEANC2, PLN, SAMD3, TMEM115, TRANK1, DUSP10, CNOT6L, MRPS24, CLPTM1, PCCB, NFAM1, SIGLEC7, TM6SF2, POMT2, CLDN6, TLR1, RAG2, KCNK6, TAS2R30, KCNA3, PEX39, C15orf61, CPSF4, ODF2L, NDUFAB1, LRRC34, NECAB3, KRT81, FBXW2, CCDC88C, EIF6, GPR65, ACAP1, JAK2, C2CD4A, SRGAP3, MCTP1, SYNDIG1, EIF3K, LCP2, CHAD, DOCK2, MAFB, GM2A, CAMP, ATP8B2, TCERG1L, JAGN1, SYTL2, ECE2, CD320, SSH1, CEP350, PSCA, MACIR, LTB, RAB3IL1, METTL5, LYST, DNAJC5B, NCOA4, SMCHD1, HYAL1, PIK3CD, ZNF572, PDE4B, WASF2, MSL3, SMIM43, MCUB, SRRD, THPO, ZDHHC1, GBP2, CLSPN, ARHGEF3, SLC37A2, TMEM47, CYP2J2, SPICE1, TBC1D10A, CEP128, GAS7, NFXL1, NCKAP5, ACOT6, STK4, KAT6B, MRGBP, ZAP70, TOX3, TAF6, MATN3, CHST15, IL24, ZNF574, SLC67A1, NUDT8, NOL4, GAL3ST4, SLA, UFSP1, SYK, ITGA4, FCRL1, ARL4C, SLC33A2, PSMB6, TMEM208, SUSD5, CARMIL2, CYP27B1, HLA-DMB, DMBT1, ACOT1, ZNF248, THUMPD3, GNGT2, AOAH, CLCN1, IL2, SERPIND1, SAT1, NPHS1, SHISA6, CRELD1, MRPL38, RIIAD1, FBH1, MEP1A, PALD1, ZIC4, PSENEN, HELB, EMB, TMSB15B, CHD3, CENPU, KBTBD8, ABCB7, CACUL1, CYP17A1, NDUFAF7, BLM, ZNF430, LMO4, KGD4, RBM17, GAPVD1, UVRAG, INPP4B, KIF26B, PPP2R2A, RASGRP1, WAPL, PYHIN1, RAD51, VAMP3, CD27, FPR3, ZNF675, EXT1, KLRB1, ELOB, GPR161, POSTN, SLC61A1, POLR1C, LTF, PROK1, NDUFA5, C10orf105, NEFH, MFHAS1, CAMK2G, PAX5, SPMIP4, CASP5, PPP2R1A, PTDSS2, KDM5B, SCG5, ZBTB16, APLNR, APOL3, CAMK4, TUBB2A, KALRN, RXFP1, UST, ATP5MC2, SPATS1, GRIN2A, ABCA6, TBCEL, TDRD5, DNAJA4, SPR, POM121L2, ZNF831, SPINK2, ZNF699, SNRPC, RESF1, FANCM, MOGS, SDCCAG8, SLC35B2, NDUFS3, SMIM15, TTLL2, TOB1, TMC6, RNF183, CCR4, DSCAML1, RABEP1, GPR174, CXCL12, TMEM126A, TOMM40, PIK3R5, MIS18BP1, CLEC6A, MORC4, CD96, MT1H, MGAT4B, ITPKB, PPP3CB, BCL11B, CEBPG, IFNG, NAPA, BRSK2, HPSE, ST7, TOX, SIGLEC8, CD80, CD180, TRAF3IP3, RIN3, FMO3, YIPF3, EPYC, SYT7, COL17A1, RIOX1, BPGM, NARS1, CD48, PYGO1, VARS1, SEC61G, RORA, TEX264, TRPV6, RCC1L, MTUS1, CHRNA6, LY9, KCTD2, DDX28, COA3, PRKCB, CYRIA, GPALPP1, BCL2L11, CD300LF, OCEL1, RHOH, ABCD2, TLCD1, SELPLG, C6orf118, TFRC, FCGR2A, KLF7, AARS1, KCNB1, GFOD1, DAPK1, SPATA4, IFFO2, EGFL6, CNNM4, DYRK2, MRPL12, SH2D1A, PAGE5, ENPP4, DGKA, SLC5A6, ZNF41, CCDC171, CHRNA1, NSUN3, CLIC6, SIGLEC10, PIP4P2, MS4A7, S100PBP, SAMSN1, SNTG2, PAK3, RXFP2, DLK2, PGBD3, RUMY1, KISS1, ETV2, TOPBP1, RUNX3, APC2, REEP5, MISO1, TIGIT, PSTPIP2, KLHL35, MGA, TBC1D32, EFHC2, ZNF33A, SIGLEC5, CHEK1, CASP1, CD3E, HOXB2, CUTA, NAGK, TRIM22, ALOX5, PTPRH, RAB40AL, VAV1, POLR2J, RGS9BP, WDFY4, SRCIN1, TSPAN2, SLC24A4, ACOT7, ARL2, AZGP1, PRICKLE1, GRM8, CD8A, MAP3K8, CMKLR1, KDM5A, AGTPBP1, PKD1L1, TMEM150A, KRT36, CCSER2, ZNF660, MCOLN2, LPAR5, CACHD1, PRKCSH, ST6GAL1, LDHC, FCMR, IL2RA, NRAP, RASSF3, ZNF619, CD2, IMMP1L, THEM4, USP6NL, SLC1A3, DST, TMEM161A, TAB3, NT5DC3, MYCBP2, MERTK, GPR171, EPB41L2, CENPE, FDX2, ALG9, COMTD1, HLA-DPB1, CENPI, CAPN6, SMAP2, SAMD8, CRACD, GRAP2, SMURF2, PALLD, C3AR1, CLGN, SEL1L2, PREX1, B3GALT2, PRIMA1, EDRF1, TRAPPC3L, ELF3, CD86, AGO3, ZNF101, ART4, UPF2, BCKDHB, GMEB1, C16orf46, ITPRIPL1, BUD23, LCK, FMNL3, P4HTM, LRRC41, SHROOM2, TIFAB, GABPB2, RPTN, PIK3CG, NBPF14, MARCO, EOMES, NCBP2AS2, SPIB, ERRFI1, ATP2A3, RPP21, ITGAL, NEU1, NCAPG, NT5C2, RGS7BP, PDE4DIP, ARHGAP25, GANC, RAD18, CD53, FRAT2, PTGS1, CCDC181, LYN, AGPAT1, REG1A, NDUFAF3, PWWP3B, ACTR3C, ECM2, TMEM71, CD3G, MALSU1, PROSER2, ITGB3BP, ZNF521, MRPL47, PLXNB1, NLRC4, DLGAP1, IKZF2, CCR5, WBP1L, WDR7, ANGPTL3, TMC8, TXK, ZNF436, MYEOV, MYOCD, C19orf73, MRPS18A, NPY5R, RNASE11, TNFSF13B, EID2, ALOX15, RFTN1, RTN1, DOK2, DNAJC18, IL18BP, AKR1C8, NRP2, CORO1A, LAP3, IGF1R, PMP2, ITSN1, MZT1, FBXO41, AKAP13, CD69, NCKAP1L, CSF2RA, WDR83OS, ATP10D, RNF213, NCR3, SLC1A7, RRP36, ST8SIA1, IGSF22, BRCA2, LYZ, ANKRD44, CD3D, ARL10, EPC1, ARPC1A, PRDM1, DLEU7, AFF2, RUBCNL, PARD6B, GALNT5, CCL24, CASP4, FYB1, NPAP1, PVRIG, DNAJC19, PSMA8, BTLA, RRAGD, FOLR2, SLAMF1, IRF8, CIITA, TMEM156, ZC4H2, TMPRSS6, LCP1, ZBP1, ARIH1, ATP23, RAB27A, GBP6, FRMD4A, TAC4, STS, SLAMF7, NIN, DLGAP5, NDC80, SCML4, BCL2L14, USP4, JUN, DAAM1, BTK, APOOL, IGFBPL1, EDN2, ZBED2, MTARC1, FGD3, LAIR1, C2, HCLS1, CLEC4A, MAP7D2, KNL1, PEX6, F10, KDELR2, KCND3, RIPOR2, RASSF2, CD200R1, FGD2, TTC39C, RAB33A, MAGI3, NECAP2, AKR1C4, NIPA1, SLA2, MAP3K21, SHROOM3, FANCI, SLC25A53, PLXNC1, ZCRB1, CD28, ARHGEF6, PHACTR1, MYG1, OR52N4, LRRC8E, SERHL2, FAXDC2, PSMD9, CD8B, SSH2, SCIMP, CPNE7, ADARB1, CLEC12B, ERN2, CTSS, ADGRA3, IL7R, SIGLEC9, AADACL4, ZRANB1, SLC31A2
